Paper: PMC2607287
Gene lists read by software from the paper's tables and supplementary files (Rummagene). Names were converted to human gene symbols, whatever the organism studied; row order is not kept.

Column: 1471-2407-8-350.nxml--Gene; 1471-2407-8-350.nxml--paired_tissues_A_n_22; 1471-2407-8-350.nxml--Unnamed_2; 1471-2407-8-350.nxml--Unnamed_4; 1471-2407-8-350.nxml--Unnamed_6; and 3 more
Caption: As shown in Table **6**  Reference genes ranked in order of increasing expression stability in the current study and the study of Kim et al. [35]GenesB2MRPL13AGAPDHHPRT1HMBSUBCUBC-HMBS
Genes (6): UBC, GAPDH, HMBS, B2M, SDHA, HPRT1

Column: 1471-2407-8-350.nxml--Unnamed_3
Caption: As shown in Table **6**  Reference genes ranked in order of increasing expression stability in the current study and the study of Kim et al. [35]GenesB2MRPL13AGAPDHHPRT1HMBSUBCUBC-HMBS
Genes (6): B2M, HMBS, HPRT1, RPL13A, UBC, GAPDH
